Source: Rummagene, which extracts columns of genes from supplementary tables. Genes are given as human symbols even where the study used another organism, and not in the table's order.

Genes (525): RHOXF1, ALX3, RUNX2, NR2F2, MZF1, MYCN, SNAI1, YY1, EVX2, POU3F1, IRF6, TEAD2, EBF3, SOX8, ZBTB7C, RELB, TFDP1, ETS1, EVX1, MYC, BHLHE23, NKX2-3, RORB, DMRTC2, IRF2, SRY, BHLHE22, NHLH1, HOXA13, MEIS3, BATF3, E2F6, RXRG, CLOCK, HSF2, GSC2, HOXA7, ZNF382, HOXD4, ELF2, NR1I2, FOXB1, TFAP4, E2F7, CUX1, RAX2, FOXK1, ESR1, TEAD1, FOXA3, GSC, NKX2-2, SOX15, LHX9, CEBPA, THAP11, HOXC10, TGIF1, GLI3, FOXK2, SPI1, SOX10, TBX4, MYF6, NR1I3, LEF1, NKX2-5, IRF1, ZNF24, ZNF140, BARX1, ERF, HOXC4, ZNF341, SIX2, JDP2, ISL2, TGIF2LX, HOXB3, FOS, EN2, NFATC3, TCF7L2, SREBF1, TEAD4, MIXL1, EMX1, GATA3, BACH1, HESX1, TCF7, ELK4, SPIB, GLI2, EBF1, KLF16, PROX1, MAX, KLF15, PLAGL2, TFE3, MAFK, TFAP2E, KLF6, FOXD1, PDX1, SP8, NR1H4, MEF2D, HOXA10, LHX2, POU6F2, NEUROD2, BSX, NKX6-3, ASCL1, ZIC1, FOXP3, MYBL1, SMAD3, ZNF263, IRF8, ELK3, FLI1, PLAG1, PRDM1, DUX4, PAX4, HOXC12, CREB1, PITX1, LMX1A, FOXG1, KLF4, SOX2, SOX18, PAX5, MEF2A, UNCX, NFIB, ERG, ARNT2, ESRRB, IRF4, FOXO6, HOXC11, FOXD2, NRF1, USF1, BCL6B, NFE2, DRGX, MEOX2, MAFF, MEOX1, HOXB4, TFCP2, HNF1A, NKX6-1, ATF6, DUXA, ARGFX, PBX2, E2F4, PAX6, RFX1, RFX4, SNAI2, SNAI3, OSR1, TBR1, NKX6-2, ATF4, DLX5, RXRB, TLX2, MEF2B, MYF5, NR3C1, POU2F3, MSX2, HOXD11, FOXA1, ZNF449, LHX1, HLF, ATF7, LHX6, NR4A2, MLXIPL, PAX1, ZIC5, FOSL1, FOSL2, ZNF143, MYOD1, RELA, RREB1, RAX, ZIC4, ETV6, HOXB2, GBX2, ATF2, BHLHE41, CEBPB, FEV, TBX6, NEUROG1, SOX21, SPDEF, ELF3, POU4F3, MAZ, TFAP2B, PBX1, NFATC4, HOXA5, ONECUT2, THAP1, POU3F2, NFYA, ZNF740, ETV3, FOXP2, IRF9, ZBTB14, ETV4, TBX18, PRRX1, GSX1, GBX1, HOXD13, PHOX2B, EN1, KLF11, FOXF2, NFIL3, HNF4G, HOXB8, HIC2, HEY1, NR1D1, PPARG, ZNF684, RORC, HEY2, POU5F1, HMBOX1, CDX2, POU4F2, BATF, POU4F1, IKZF1, NR2C1, GLIS1, ELF5, E2F1, NR2C2, LBX2, POU3F3, HOXC9, ZBTB26, CREB3, HOXA4, PITX3, GLIS3, PAX7, PPARD, ESRRA, PROP1, SREBF2, ZSCAN29, SIX1, FOXI1, NFIA, ZNF682, TEAD3, PITX2, ZNF460, NR3C2, GABPA, GSX2, TBX21, BARX2, VAX2, MAFA, NEUROD1, MEF2C, PHOX2A, FOXH1, CDX1, CEBPG, HOXC8, SOX9, PAX3, RARA, ISX, ATOH7, BCL6, EHF, ZIC3, PRDM4, SP3, MXI1, GLIS2, TBXT, SHOX, GATA2, TFEC, ZBTB7A, XBP1, FOXN3, CTCF, RFX3, KLF2, KLF10, TFAP2A, MTF1, NFIX, KLF3, HES1, OVOL2, PAX9, ZBTB33, FOXL1, REST, LHX5, TBX20, FOXC2, HOXD9, TGIF2LY, SP1, DLX6, IRF5, MITF, TFEB, CUX2, HNF1B, ZNF354C, HES2, JUND, SPIC, ZBTB18, THRB, ESR2, HOXB9, ZNF282, INSM1, DPRX, GMEB2, GRHL2, NEUROG2, VEZF1, SCRT1, NR5A1, HOXB7, ETS2, NR1D2, SCRT2, ONECUT3, TBX1, NFYC, JUNB, HOXB13, NRL, MSGN1, GATA6, ZNF274, MYBL2, IRF7, FOXE1, KLF13, TGIF2, EOMES, ZNF384, MYB, ZBTB7B, NR4A1, HOXD8, ZNF135, OLIG1, TEF, STAT1, CREB3L4, FIGLA, TP63, VAX1, TCF3, STAT3, CREB3L1, NFE2L1, POU2F2, MGA, ONECUT1, GATA5, MAF, POU3F4, POU2F1, NKX2-8, MSC, BACH2, FOXC1, REL, FOXA2, GCM1, NFYB, FOXP1, NFKB1, PRRX2, PBX3, EGR4, PKNOX1, DBP, ESX1, POU1F1, HINFP, SP2, MEIS2, CEBPD, E2F8, ZNF136, TP73, SOX12, HOXB6, TCF4, ELK1, SOX14, SOHLH2, PKNOX2, ZEB1, ETV2, ELF1, ZNF528, TBX19, MSANTD3, GATA4, HSF4, BHLHE40, TCF7L1, RBPJ, TBX5, CEBPE, MEIS1, SRF, POU5F1B, RFX5, DMRTA2, MNT, FOXO3, RORA, SOX4, OLIG3, ATF3, HES6, TWIST1, HOXD12, E2F2, HES5, FERD3L, FOXO4, HES7, ZSCAN4, KLF5, OTX2, LMX1B, TBX15, IRF3, KLF17, HOXA6, CTCFL, MYOG, EMX2, ZBTB6, ZBTB12, DMRT3, ELF4, LBX1, CDX4, NHLH2, ETV5, GATA1, TCFL5, ZNF652, ZBTB32, MAFG, ZNF75D, USF2, CREM, TBX2, SMAD5, HNF4A, VDR, RFX2, HOXD3, ZNF410, NFATC2, POU6F1, TFAP2C, ZFP42, NR6A1, ETV1, ZNF16, MNX1, ZKSCAN1, NOTO, OLIG2, ZKSCAN5, ZNF317, MSX1, TBX3, HSF1, HOXD10, NFIC, JUN, SOX13, TP53, OSR2, ZNF148, NR2F1, NFKB2, HAND2, HOXC13, YY2, KLF9
Column: BLOOD_BLD-2022-015668-mmc2.xlsx-Table_S2A-Unnamed_7
Caption: Supplemental Table 2

Paper: PMC10653050
